Paper: PMC12079212
Source: Rummagene, which extracts columns of genes from supplementary tables. Genes are given as human symbols even where the study used another organism, and not in the table's order.

Column: tcr-14-04-2495.nxml-Table_3-Target
Genes (16): CD19, CD22, CD274, CD33, CD5, CD7, CD70, DLL3, ERBB2, FOLH1, IL3RA, KLRK1, MUC1, ROBO1, TACSTD2, TNFRSF17
